Paper: PMC4880063
Gene lists read by software from the paper's tables and supplementary files (Rummagene). Names were converted to human gene symbols, whatever the organism studied; row order is not kept.

Column: supp_mdw122_mdw122supp_table1.xlsx-M5_ALL_PRESENT-Gene_refGene
Caption: Supplementary Data
Genes (245): ZNF615, CBL, KRT3, PPP1R14D, SLCO1B1, ADRM1, CFAP251, CES2, MTNAP1, WDR86, BCL7C, PPM1B, ZBED4, THAP1, RNF146, MIA3, TBC1D2B, LYSMD1, RNF19A, TBX4, PAOX, FRMPD4, ARAP2, MYT1, USP1, PEX6, SYN2, ZFY, ZNF652, ZNF217, OR9K2, GBP6, KARS1, FCGBP, HNRNPH2, GULP1, BAHCC1, ZFP62, TULP4, TNPO3, BTG3, ETV1, PABPC4, CRNKL1, AHNAK2, OR2D2, PLA2G7, OR1B1, TAAR6, TSC22D1, YTHDF2, SLC25A36, DDB1, NDUFS3, OAZ1, RBBP6, NRG1, HS3ST3A1, PTPRJ, IL11RA, UBA1, SEPTIN9, LGI1, PHF21B, ZFP90, TMEM181, KRT85, MYEF2, H2AC17, CCNB1, EFNA3, STMN1, ZNF610, ZMYM2, ANAPC5, TEP1, SLC2A11, MTERF1, HHIPL2, BTBD19, STAG1, PHF14, RSPH3, CELF3, FLG, KIR3DL1, ABITRAM, IKZF5, LCE3C, RFPL2, ACAT2, DPF3, FBH1, OR52R1, C1R, ARCN1, POU6F2, SLX4, ZEB1, ZBTB35, PARP4, NDUFA11, CDH8, OBSCN, PRRT3, ATPAF1, STKLD1, HNRNPR, SPO11, OR10AD1, OSER1, HOXB3, GRIN2A, CDK6, TRPA1, PRRC2A, NOX1, VEPH1, KCNJ14, OR51Q1, ERMN, UBALD2, WDR20, SACS, MIF, CACNG8, PABPC5, PRDM4, PPP2R5A, ZC3HAV1L, PFAS, KRT32, HNRNPF, HCK, OR6C6, CAMTA2, HLA-C, RGS3, EFCAB7, TMEM158, GPR137B, DYNLT2, NHEJ1, OR4P4, ANXA11, APH1B, AFG2B, GPRIN1, CHKA, DNAH17, MFSD8, PTBP1, PTGER3, DENND4C, HMGCS1, C2orf69, DPH1, CDH11, LDB3, HPSE2, NACC1, DYNC2H1, LRP12, DST, NHSL3, SLC39A1, NNT, HSD17B6, QSER1, SYT13, MLPH, JRKL, KDM2B, RBM12B, ARMCX3, CPS1, ATP5MG, CCNI, HMMR, TTBK2, CNTNAP5, ESD, OR2W1, GTF2IRD1, USP9X, PHLDA3, CDC5L, RUNX1T1, ZFPM2, SLC35E3, KIAA0232, PUS7, SYTL3, TPSD1, MAS1L, TVP23B, USP9Y, SLC35A4, HSPBP1, PROP1, ACACA, PACRG, BTBD1, RCOR2, OR2D3, FBXO11, NIM1K, VCAN, HPCAL1, GTSF1, CRACD, TP53, OR52A5, ZSCAN25, DNAH7, DISP1, MICAL2, GAPDH, OR2B2, APH1A, TTLL2, GALNT8, PPP2R3C, THSD1, IGDCC4, AHCY, SOCS2, KEAP1, WWC3, GLCCI1, SLC12A8, TXNRD2, RHOA, HNF1A, RNF121, RNF26, OR2Y1, ANKRD30B, SERF2, RCCD1, OR4X2, CSTF3, SGF29, PGK1, PRRG4
